Gene lists read by software from the paper's tables and supplementary files (Rummagene). Names were converted to human gene symbols, whatever the organism studied; row order is not kept.

Genes (141): ADAM12, ADAMTS12, ADAMTS2, ANO1, APOC1, ARHGAP10, ARSI, BCL7A, BGN, C1QTNF6, C1orf116, CAB39L, CACNA1B, CD276, CDC25B, CDC6, CDCA5, CEBPB, CES2, CGNL1, CMPK2, COL10A1, COL11A1, COL1A1, COL1A2, COL5A1, CPEB3, CPXM1, CST1, CTHRC1, CXCL17, CXCL5, CYP2C19, DEGS2, DLG2, DNMT3B, DTL, DUSP9, EN1, ERFE, ETFDH, EVA1A, FADS2, FAM3B, FAM3D, FAP, FBN2, FCGR3A, FJX1, FNDC1, FSCN1, GABRP, GCOM1, GINS1, GLI2, GNA14, GPD1L, GPRIN1, HMGB3, HOXB7, HOXC10, HOXD10, HOXD11, HOXD13, HPGD, IFI35, IL11, INHBA, KCND2, KCNS3, KIF20A, LAMP5, LRFN4, LRRC15, LUM, MAPK12, MCM2, MEST, MFAP2, MMP12, MMP3, MRGBP, MSR1, MYBL2, MYZAP, NETO1, NOX4, NUCB2, P4HA3, PLA2G7, PLAU, PLEKHG4B, PLPP4, PMEPA1, POU6F2, PSCA, PTGDS, PTK7, RAG1, RBP1, RCN3, RNASEH2A, RORC, SALL4, SAMD5, SCNN1B, SDS, SERPINE1, SERPINH1, SFRP4, SH3BGRL2, SHOX2, SHROOM3, SIX1, SIX4, SLC16A7, SLC44A3, SLC4A4, SLCO1A2, SMIM14, SMIM5, SNX10, SORBS2, SPOCD1, SPP1, ST6GALNAC1, STC2, STX19, TCP11L2, THBS2, THY1, TMPRSS2, TPX2, TREM2, TRNP1, TTYH3, TUBB3, UBE2C, WNT2, ZNF469, ZNF662
Column: Table_3.xlsx-Sheet1-Unnamed_1
Caption: consistently differentially expressed in all four databases. These commonly expressed genes are listed in **Supplementary Table 3**  Click here for additional data file

Paper: PMC7758294
